Gene lists read by software from the paper's tables and supplementary files (Rummagene). Names were converted to human gene symbols, whatever the organism studied; row order is not kept.

Genes (5): FOXO3, GAPDH, IL6, MGMT, TRIM67
Column: peerj-07-7199-s007.xls-realtime_PCR-Target_Name
Caption: Raw data of the three groups of rats  Click here for additional data file

Paper: PMC6610545
